Paper: PMC5737740
Gene lists read by software from the paper's tables and supplementary files (Rummagene). Names were converted to human gene symbols, whatever the organism studied; row order is not kept.

Column: v1.xml-Table_2-Leukemia
Genes (10): POU5F1, CD34, MYC, KLF4, HAVCR2, CD47, CD44, SALL4, CD96, CD38

Column: v1.xml-Table_2-Breast
Genes (10): MYC, CD24, SOX2, ALDH1A1, PROM1, KLF4, THY1, SALL4, CD44, CXCR4

Column: v1.xml-Table_2-Colon
Genes (9): DPP4, PROM1, SALL4, MYC, CD24, CD44, ITGB1, ALDH1A1, ALCAM

Column: v1.xml-Table_2-Glioma_Medulloblastoma
Genes (6): PROM1, CX3CR1, SOX2, CXCR4, CD44, MYC

Column: v1.xml-Table_2-Liver
Genes (6): ANPEP, SALL4, PTPRC, SOX2, CD24, PROM1

Column: v1.xml-Table_2-Ovarian
Genes (5): SALL4, CD44, PROM1, CD24, POU5F1

Column: v1.xml-Table_2-Pancreatic
Genes (7): ALDH1A1, MYC, POU5F1, CD44, CXCR4, CD24, PROM1

Column: v1.xml-Table_2-Prostate
Genes (10): SALL4, MYC, POU5F1, ALCAM, CD151, SOX2, PROM1, CD44, ALDH1A1, KLF4
